Paper: PMC11018476
Source: Rummagene, which extracts columns of genes from supplementary tables. Genes are given as human symbols even where the study used another organism, and not in the table's order.

Column: v319.xml-Table_2-Gene; v319.xml-Table_4-Unnamed_1
Genes (5): FMOD, PM20D1, RNF39, TRAF2, ZNF718

Column: v319.xml-Table_5-Gene
Genes (5): FMOD, PM20D1, RNF39, ZFP57, ZNF718
